Gene lists read by software from the paper's tables and supplementary files (Rummagene). Names were converted to human gene symbols, whatever the organism studied; row order is not kept.

Genes (17): FGFR3, BIRC5, EPHX2, PPIG, FCGR2A, INA, NES, IGF1, S100A1, LY96, SOX2, CYP2C9, RHOA, FGF1, TLR4, KIF20A, S100B
Column: Int-J-Fertil-Steril-20-4-385-s01.pdf-0-Gene_symbol

Genes (12): MDM2, CYP19A1, HMGA2, SFRP1, CD86, CDC25A, NCOA3, SLC17A8, CXCL13, NPY, MSRB3, CCND2
Column: Int-J-Fertil-Steril-20-4-385-s01.pdf-1-Gene_symbol

Paper: PMC13710868
